Paper: PMC11869951
Gene lists read by software from the paper's tables and supplementary files (Rummagene). Names were converted to human gene symbols, whatever the organism studied; row order is not kept.

Column: BLOODA_ADV-2024-014040-mmc1.csv--Unnamed_0
Genes (98): ADA APOL1 ATAD3C AZGP1 BMPR1A C11orf21 C11orf96 CACNA1H CALD1 CARD9 CD80 CDH23 CEP170B CLDN11 CORO2A CSDC2 CTSE CYRIA DAB2 DGKH DSP DUSP21 ENAH ESPN FOXC1 FZD4 G0S2 GATA5 GNAO1 GPC4 GPR153 GPSM1 GPT2 GSTP1 H1-3 HBD HBG1 HBG2 HBZ HES1 HES2 HES4 HSD11B2 IGF2 IGFL2 IRS4 ITPRIPL2 JAG1 JAKMIP2 KCNK1 KIAA1671 KIF1A KLC3 KLF15 KRT1 KRT13 KRT19 LDHD LRRC75B MRC2 MS4A2 MYRF NAPRT NDST1 PAPSS2 PCDH9 PDE3A PDGFA PLEKHO1 PLIN5 PLLP PLS3 PLXNB3 PNMT PREX1 RBM47 REEP6 RORA SLC25A43 SLC9A2 SMAD3 SMIM24 SNTA1 SPIN3 ST8SIA1 TCEA2 TFCP2L1 TMEM74 TNFRSF25 TP53I11 TPSG1 TRIM7 TRIO TUBB1 UBASH3A VAV2 VIL1 WSCD2

Column: BLOODA_ADV-2024-014040-mmc1.csv--Gene_Symbol
Genes (99): ADA APOL1 ATAD3C AZGP1 BMPR1A C11orf21 C11orf96 CACNA1H CALD1 CARD9 CD80 CDH23 CEP170B CLDN11 CORO2A CSDC2 CTSE CYRIA DAB2 DGKH DSP DUSP21 ENAH ESPN FOXC1 FZD4 G0S2 GATA5 GNAO1 GPC4 GPR153 GPSM1 GPT2 GSTP1 H1-3 HBD HBG1 HBG2 HBZ HES1 HES2 HES4 HSD11B2 IGF2 IGFL2 IRS4 ITPRIPL2 JAG1 JAKMIP2 KCNK1 KIAA1671 KIF1A KLC3 KLF15 KLHL23 KRT1 KRT13 KRT19 LDHD LRRC75B MRC2 MS4A2 MYRF NAPRT NDST1 PAPSS2 PCDH9 PDE3A PDGFA PLEKHO1 PLIN5 PLLP PLS3 PLXNB3 PNMT PREX1 RBM47 REEP6 RORA SLC25A43 SLC9A2 SMAD3 SMIM24 SNTA1 SPIN3 ST8SIA1 TCEA2 TFCP2L1 TMEM74 TNFRSF25 TP53I11 TPSG1 TRIM7 TRIO TUBB1 UBASH3A VAV2 VIL1 WSCD2
